Gene lists read by software from the paper's tables and supplementary files (Rummagene). Names were converted to human gene symbols, whatever the organism studied; row order is not kept.

Genes (7): KIF11 CDC25A CHAF1A CCND1 BCL2L1 INCENP FADD
Column: 18_2019_3041_MOESM3_ESM.docx-1-Gene
Caption: Supplementary material 3 (DOCX 18 kb)

Genes (22): SEPTIN11 PRKX KIT CDC25A FZD6 FADD BCL2L1 ARAF INCENP GSPT2 KIF11 E2F2 BCL2 CIT CDK6 RPL27 MKNK2 CCND1 STAT3 CHAF1A MAX AKT2
Column: 18_2019_3041_MOESM3_ESM.docx-2-Gene
Caption: Supplementary material 3 (DOCX 18 kb)

Genes (862): NR1H2 PKHD1 ETV6 PHF19 OPTC UQCRC1 S100A11 HNRNPA3 IKBKB DBT FBXO41 EVI5 TTBK1 SLC6A20 CACNA1E MARCHF4 NFATC2IP RAB11FIP3 TRAM1 VCAN SLC13A5 CD27 PRICKLE2 PDX1 MAPKAP1 C1orf198 MAU2 SLC25A1 PHACTR2 LIMD2 ZBTB7A MTCH1 SNPH ITIH5 ASPSCR1 FDX1 DPYSL2 NSL1 NGEF RHBDF1 APOBEC3F CELF2 TMEM245 MECR PPHLN1 FRMD4A FBXW2 RNF8 WSCD1 RCOR1 CDK6 CES3 AKIRIN1 HDAC2 AK5 CACTIN GANAB RHOF VGLL3 KIF11 GCSAML CMBL CDKN1A NACC1 CAPN13 LMBR1L CMTM7 ZNF264 NNAT RRP15 ALPP SH3BP5 APOBR UBTF ATP6V0C CNTN2 TP53I11 IKZF4 TATDN3 LARP6 ABCA2 GRID1 SERPINB9 LSP1 DPF2 FAM78A RTKN2 SEZ6 KCTD10 POP4 IYD SRSF5 C1orf162 BCL9L FUOM BRD2 GABRG1 IL1R1 SLC6A17 POU4F1 FAM234B CPM PIM3 LAMB3 PSD4 COQ7 ARHGEF1 ADAP2 STAT3 CRIM1 CPLX1 EYA1 ARL4C ZNF275 DPH7 BMPR2 GFER HLA-A DAP KRT79 SPRY4 CTDSP2 SLC6A1 RHOBTB3 RBM38 TFCP2L1 GLRB CBLN2 EFCAB14 DCAF1 MYO1C TLR8 PITPNM2 GABRR2 USP22 ICA1L SPOP TREML4 CAPN15 UNK XRN1 VPS41 ZFP64 RASL12 SPATA18 CD47 CARD8 FIBCD1 GBP4 BNC2 SLAIN2 RHPN1 IGF1 APH1A NKX2-1 CPEB4 EMP1 B4GALNT3 CCDC6 ITSN2 GNAL MUC7 AMER1 PDPK1 MAPK8IP3 SOX12 GATA5 VANGL1 SEPTIN11 NEK8 GRAP STIMATE ZBED2 ATP2B1 BLCAP QSOX1 STIM1 FAM219B MIER3 PLEKHN1 CYP2U1 TNNI1 TULP4 ZNF704 C17orf78 ZMIZ2 ZC3HC1 KAT6A MYO1D WIPF1 GSG1L OBP2A CST5 VPS13D CRISPLD2 LDOC1 PPARA CREBL2 RBAK HPN PAK2 SEPTIN7 NSG1 KIAA0319L EXOC5 WNK1 RAB11FIP5 CHP2 FUT3 SLC6A16 MXD4 USP5 NMUR1 CAPN12 SLC7A5 CDR2L COLQ VIPR2 SLC1A1 FADD ZNF629 CHST6 MED19 TMC2 CCR5 NPAT NIPAL4 TMEM266 SRP9 GAS7 IGFBP5 SLC35D3 ZNF304 RETREG3 ITIH4 GALNT2 PHOX2A PLPPR2 UBLCP1 CHML PRSS33 REEP5 BLTP3A FGF23 HPS1 COL5A2 CIT CRY2 SLC35F6 TENM4 SMIM21 CTNS CD300LG UQCR10 OPCML WSCD2 FNBP1 SAMD9L SLC13A4 ZNF577 ARK2C GPR61 SLC35B4 RAB6B EEIG1 CCDC80 DCAF7 CLASP1 CNGA3 PKD2 WASF2 FERMT1 CLIP3 PPM1L ZNF592 GABBR2 KMT2A PDE4A LILRB5 RALGAPB KRT20 FRAT1 CREB5 QNG1 UBE2J1 L3MBTL2 BIRC7 IL16 MEIS1 ZNF574 TOM1L2 FOXP4 UBE2K GOLGA1 PADI1 PGM2L1 ZMYND10 BTN2A2 TMEM130 ENO2 GORASP2 GABRA4 CRACR2A RNF145 PPP1R9B ZNF417 STC1 ZC3H11A CBL G6PC3 TNFRSF8 MRPS25 ATG2B PCDHB4 GID8 QSER1 ST8SIA2 TGM2 DCAF16 DUT NAV3 VAPB CDC25A H1-0 HSPG2 NR4A3 HLF PKNOX2 KPNA6 UVSSA PSD3 MSL3 BPIFA2 PSD NOB1 SMYD1 TLE4 ARHGEF17 TKTL1 THRB NUP62 MADCAM1 LTBP2 SP3 STK4 FURIN ACAP2 SPON1 AFF4 CTPS2 TEAD1 RBSN TSPO2 NIFK SYNGR1 EZH1 FLT4 ELSPBP1 SEMA3A CORO2B HUNK HPCAL4 PHLDA3 KLHL24 VTI1A PLEKHH1 PPP2R5D TSPAN9 PDE6H RASA1 TMED1 ACADSB TCOF1 SMARCD2 TFAP2B ATP2B4 LYSMD3 KLF6 ETS2 ACIN1 VRTN TSPYL4 KCNJ14 TMEM144 DDB1 CYP2C18 RASD2 ATP1B3 C8orf33 CBX7 CGNL1 PUSL1 MTSS2 OPA3 ENDOD1 RTL8C ZKSCAN8 SGTB HTT E2F2 MTCH2 SLC25A43 SMU1 RAB18 IPO9 LEP PGM5 ATAT1 ADARB1 ATP1A2 WNT4 GPD1L POGZ RGL1 SCUBE1 PCNX3 GATD1 PARM1 CASP7 ASPNAT DERL3 FKBP4 NECTIN1 ANKFY1 DLL4 PRPF19 GPRC5A SCN3B LAMP2 CASZ1 CRISPLD1 ASXL1 TBL1X ITPR2 EGR4 TMEM192 MGAT5B POLE ELMO2 RNMT SLC18A1 ARID5B BRPF3 PCDH1 DNALI1 ZC3H7B SHF METTL16 IPO4 SH3PXD2A CYLD BAIAP2L2 STS ZNF587 MSANTD2 NAGA ATP2B3 ZNF609 PSD2 WDR45B CEBPG RGS7BP ASH1L ULK3 TGOLN2 MTREX AMZ1 ELAVL3 STAC2 TMEM52B KLK7 TNS1 DLX4 DPM1 KANSL1 OSBP2 RPP25 TENT4B PRRT2 TSPAN17 ST13 GSPT2 C9orf85 SLC34A2 ATXN1 CHD1 NAPEPLD GLB1 DDAH1 GNGT2 ZNF354A SEPTIN6 PI4KB DNAJC11 TEDDM1 ZNF362 ARCN1 AMER3 ASAP2 PTDSS2 YTHDC1 SPN TTPAL DGKD CDCP1 KCTD5 NFAT5 SGSM2 RTL8A ADCY1 KCNMA1 ALPL UNC5A ZBTB9 CAMSAP2 VAMP3 BAIAP3 FOXN3 SPINK2 SHOX2 UBP1 RCSD1 NHS FEM1A NIPA1 PPP1R12A SOX11 SLC6A7 KIAA1328 SLC25A42 CEND1 ABLIM1 BEST2 ZMAT4 ZNRF3 LYRM4 CAMTA1 ZFP14 ZBED3 C1orf21 EXO5 C19orf12 ATP13A2 WDR26 PLXNB2 TMEM63C EIF1 GIGYF1 MFAP2 VSTM2L ZFP41 ABCA3 GABRE SYPL2 FOXK1 MVB12B TNF BSN ZNF331 HSPA5 MYO16 TMC8 SYNPO2L ZHX3 DENND11 CBX4 INCENP SLC25A53 SNX22 PTPRT ADAM10 PIK3R5 PCBP4 MDGA1 SPRED2 HAUS4 CLASP2 PPAT PTPN18 LPCAT1 SRF SENP1 NUP160 CNR1 WDR17 ST8SIA3 AP5S1 NT5DC3 KLK15 GUCD1 MYCN PLIN5 ANAPC4 COMMD6 GLIPR2 HIPK1 DOK4 SOX1 TBXA2R RAB31 CST2 ZNF76 LBP SLC13A3 ID1 RXRA FKRP ZNF614 SLAMF1 UBE2Q1 ERC2 CDK5R2 GIMAP4 LARGE1 RNASEL HSPA12B KCNE5 SLC25A26 FBLIM1 VPS13B CDC42EP1 SP5 H2BC21 ANK1 CMTM4 SLC5A9 DENND3 HDAC5 EEPD1 KRT74 LCLAT1 LONRF2 RIMS4 CDC42BPB CCND1 MAFG KIF1B XRRA1 PCSK6 SNX29 RHOBTB1 SLC26A9 LRP10 DSC3 GABARAP CRX FBRS CRAMP1 INPP5E SOCS4 PFKFB4 TSPEAR ABCF1 TYSND1 YWHAE MYH10 SLC6A5 ERLIN2 ZNF775 RFLNB G0S2 PROZ RHBDL3 SCNN1G APOA4 MBL2 FAM81A UBL4A AKAP13 ILRUN PLEKHG4B AGO1 GPM6B PRND PLPP6 BCAS3 HAPLN4 SMAD2 SLC7A1 WDFY3 SYT6 EPN2 CEP44 OBP2B ZYG11B MC2R ST3GAL3 PAFAH2 EEF2K SGCD ERC1 CDYL MTMR14 CAPN11 PTPRE KIF21B ZNF287 SLC35E1 ESS2 RPL28 PAQR3 ZYX ILF3 DMXL2 PYGB LCOR VIT SLC46A1 NME6 SLC16A14 SMCR8 TFAP2A CRP SPRR4 WHAMM GPR132 ZNF621 C6orf89 TEX29 ZMIZ1 KLHL8 ATP2A3 CD59 ALAD PVR ACE DUSP3 SEMA4A ZNF346 NLGN2 PMPCA MTMR12 MAPK12 CTDSPL CLDN3 HEMK2 TMEM40 CHAF1A MPV17L2 ZNF426 NSMF CAPN6 MYLK2 RECQL5 TMEM106A FAM120C STAU1 ZFP91 PRPS2 COMMD7 DNAJC24 CAMK2A C1orf74 FYB1 KDM5C GTSE1 GOLGA8A DHX37 ZNF710 EAF1 SLC6A6 SIRPA WFIKKN2 KREMEN1 MAPT MAP3K3 KIF3B ZNF557 CRHR1 ABCC9 TRIB2 GTPBP1 STPG1 SYNGAP1 SRRM4 IFNLR1 PLEKHA6 RMP64 TMED10 EIF2B5 FBXL19 CREBBP CACNG4 NR2C2 MCF2L SLA2 ZFP3 OSBPL5 IL1RN CD276 BTN2A1 TMEM184B SEC14L5 FANCE PDPR ONECUT2 RAB15 SLC22A9 MMP16 ZFYVE1 BCL7A LSM3 SZRD1 KIF26A DVL1 KRTAP4-4 TIMP4 PSMF1 SDHD SURF6 FRMD8 HTRA3 RNF169 ATP6V1G2 KLF12 MON1B GPR108 GPT2 SLAMF6 LDB1 DOCK3 ZNF547 FZD6 SH3PXD2B GPR107 GPR155 VDR FHDC1 CLCN5 VCPKMT BCAT1 PPP1R1A MLLT1 MED26 TNFRSF11A ABHD8 PCDH19 MCC ADM2 SLC23A2 CRB2 TMEM254 TRIM62 SLC4A5 SAMD4B CYP8B1 RALGPS1 BCL2L11 DNAJB12 PNMA8A UTRN ARMH3 CNTNAP2 PCGF2 GLIS2 CXCR5 SLC10A2 MTOR SLC16A5 ZNF764 USP30 NPTX1
Column: 18_2019_3041_MOESM2_ESM.xlsx-Supplementary_Table_4-Supplementary_Table_4_Predicted_target_genes_of_miR-323a-5p_by_five_different_prediction_tools
Caption: Supplementary material 2 (XLSX 447 kb)

Genes (662): PDE6G ZHX3 SSR3 CCL25 UBE2R2 ICMT ABHD2 SYP USP36 PTPN3 PRKAR2A LEMD2 FAM43B MPZ HAS3 CDH5 CNP EGR3 BRD4 PIP4K2C STK35 LRATD1 SLC2A3 SCN3B HAPLN4 GSK3A AGFG2 POU2F2 RGMB ISM2 SORCS2 CXCR5 TSPYL4 SDF4 FBXL8 RASD2 PARVB CORO7 LYRM4 PRELP EFHD2 ANKS6 FNDC8 SEPTIN9 GAB3 AHNAK2 CACFD1 GIMAP6 AP2A2 IL6R GYPC PSD3 OLFML2A FAS LAMC3 BCL2 BMP8A SEPTIN6 ANKRD53 TIMP2 SLC35A2 PDGFB F2R KCNK3 DMAC2 VANGL2 MFNG FECH MGLL MSN ZBTB7B RIMS4 DNMBP CIT MARK2 ZNF396 TMEM86A SH2B3 SCLY BMP3 ALPG SLC9A8 SGCD UBE2J2 NCDN IL2RG ACACA LHX6 NARS2 ARAF EHD2 GPR26 CDON AMFR RELB DCAF17 DGKG SLC25A22 CHERP C6orf89 YKT6 TRABD MEF2D NPTXR IGF2BP2 APBA2 ZNF562 POLR2L MXRA8 STK32B RFX2 CIB2 FAF2 TGFBR3 PITPNM2 SMYD5 SH3BP5L ETV6 ZBTB46 ITPR3 AGRN PLEKHA6 DLX4 RHOH LGI3 ERF HMGB3 ATG9A PTGIS PCSK9 LMAN2 TMCC3 ATP7B COL4A4 GCHFR PHF8 GATA4 AACS MMP25 TGM7 FOXO4 JUP B3GAT3 ZNF395 ELAVL3 USP24 GSTM3 VAMP5 DMTN OSBPL3 PRKAB2 ZBTB7A AHRR TRAPPC14 CNNM4 SRGAP2 MPP2 KY LMO3 REEP2 SUFU FCER2 NALF2 SIDT2 KLHL24 SFN TMPRSS4 AUTS2 DLX3 KCNIP3 MAG NLRC3 CDK19 ZNF26 SMAP2 STAT3 CDK18 PKLR RRAD PTGES2 AGO4 PHKA2 ALPP ABHD4 SDS VPS37D PRKCG SH2D3C MAZ RGS3 FMOD FAIM2 SH3GLB2 NUDCD3 AURKA GRB2 NMNAT2 CMTM4 SGSM3 DHDDS GRAMD4 DUSP3 ATP4A EXTL3 GPD2 P4HB SLC29A4 CBX7 RNF26 POFUT2 PTPN7 FOSB SOD3 BACH2 ANKS4B IRX3 DNAJB6 LRRN2 TLX3 COL5A3 NFAT5 PXMP4 CLCNKB DHX37 ACHE VSTM2L MRTFB DAB2IP TTC9 TRPM2 SOX5 RHOF PRKCA CLCN5 HNRNPUL2 CSAD KCNC4 DMWD COL9A2 SREBF2 SCD STXBP4 PPP2R2C CALB2 PRRT2 ANKRD52 MAPK8IP3 SPN PAX9 GRAP KCNK2 MFGE8 INPP5E BMP8B EXOC3 DTNA PTGDR2 THEM6 LMNA GPSM3 COPE NKX2-5 PCGF3 PNCK CASP9 MAP3K3 CDCA4 OSCAR HLCS PAX8 DCX MYOM3 CLCN6 KIT SIRPA XPNPEP2 DRD2 SLC25A42 SEPTIN5 GNAI2 UBAP2 DMPK GPATCH4 TRIOBP HES2 AQP2 SLC24A3 BMPR2 CPA4 PLEKHM2 SIGLEC8 ITPA BGN LEP CLDN7 FOXN4 TENT4A LIMD2 S1PR5 JARID2 ATP2B2 DOK4 SOX4 TIMELESS TM7SF2 MLXIP MIEF2 RHOG TAF8 CTCFL CERS6 THNSL2 KCNIP2 MAFK PRKX ETNK2 AGPAT4 ZFR2 OTUD3 HIPK4 ZFYVE27 PPARA SMPD3 NOD2 ATF7 EPHA8 PHF2 TRIM58 CHD5 UST CPEB4 ARMC7 HSPG2 ARL6IP4 PRDM8 ADM2 FOXP4 THRB TAF4 RHCG EFNB2 ST8SIA2 DCAKD BLK TNNT2 CCDC93 CDCA5 PARS2 POLR3F BTG2 ITPKB SFTPB TEF NCS1 RBMS2 MED29 NEUROD2 KLK2 GPRC5A CERK CRTAP OTUB2 PLEKHG4B TLE5 SUN2 TNFSF4 RARA CPLX2 NXPH3 IPO9 HOXA7 PSMC4 DES RBPMS2 FAM78A VENTX POMT2 CKB ATP9A SPTB SLC43A2 GALNT6 SNCB POLL COPS6 FBXO25 KIF6 ETV7 CRTC3 SHANK2 CLIP2 CACNB3 SOX3 NAGPA CYB5R3 RPL28 GOLGA2 COLGALT2 CDSN TBX2 TGM2 GNG3 IYD PHC3 FAM89B MARCHF4 UBE2O GUCY2D GATA2 AFF2 CADM4 PRSS23 FUT7 MARCHF2 AKNA NKAIN4 SOBP ARL3 FIGN FAH CSF3 LONRF2 MYO6 CLN6 FLT4 HPCA MBD6 WWP2 ING4 SLC44A4 PRELID2 SP6 ARF3 SYNPO2 RHO MAFG PCSK4 KCTD2 TPD52L2 CD93 POLR2E PSAP CYP4F22 NSMF MPRIP OPA3 ZC3H7B WFDC5 WDR26 CNIH2 DEF8 PAX4 GJA3 DPYSL4 SLC44A2 TERT STK4 KIAA0930 HCN2 VIPR2 CAVIN1 OTUD5 WDR43 PFAS TMEM92 COL8A2 NGFR MAPK8IP2 SF3B4 TIMP3 WDR82 FOXD3 VPS26B CNTNAP2 UBE2L3 PCGF2 MPL CHRNA4 RXRA ARC ZNF365 STAC2 CDC42EP5 MKNK2 NAT9 OAF MAX SH3PXD2B ENG GPR3 ZSCAN2 NECAB2 FOXO3 PDPR GRHL2 FURIN SLC34A2 EFNA5 NR2F6 MRS2 HEYL SIX3 ARSB MCAM GINS3 SCN2B IQGAP3 ENAH RHOBTB3 ERN2 TFAP4 MTMR8 ZPBP2 NT5M BHLHE40 MTHFR ZKSCAN2 PCYT2 HRH3 VPS39 MAPT DOK7 PXN TET2 SOST STAT5B SUMO3 KLK3 CLCN7 AKT2 DEGS2 ABCB9 PTPRN2 CSK MDM4 ACLY LDHD IRF2 PNPLA5 PRRG3 PCBP4 GP6 RAP2B HTT OGDH FRZB ACTN4 SORBS3 SPTBN4 SSTR2 SYNJ2BP ZNF445 NFIX NUDT3 RALGDS CTNS RBM33 CNTN2 ELP3 CD34 MAPK4 AQP8 RCVRN TNS3 UQCRB ADARB2 SHE BEND4 TFEB HOXB3 ZNF362 ASB6 THBD RAC2 SLC25A29 ESPNL YPEL2 TREML4 GRK6 VPS37B FNDC5 SLAMF6 ATAD3A LGALS9 DRC4 FAM219A DLG4 PDZD4 RPP25 SNX9 SLC22A7 NLRP7 THSD4 SLC2A4 GNAZ KBTBD4 SLC6A8 AGPAT3 NT5DC3 TSPAN9 TEAD3 MCF2L2 PDE4A GRIN3A APC2 LHPP HSPB7 ULK3 UBOX5 FOXJ2 TFE3 PPIF PRODH TOR3A PLEKHA7 ST3GAL4 POLM PTPRH FBRS RIN3 NXNL2 CREBL2 GPAM WNT5A TCF7 FTO TXNRD2 TENM4 ZFP3 ALPI NFKB2 SYT9 ITGB4 KDM4B EFNA3 TULP3 LRCH4 ALX4 SMG6 LFNG ALDH3B2 NF2 WFIKKN2 SEPTIN7 TTYH3 MMP24 GRINA PPIA NPTX2 BCL7A HIC2 ATP2B4 KLK9 ID1 CPEB2 FOXRED2 SACK1H FOXA2 ENTPD7 TTC7A CUX2 RAB6B
Column: 18_2019_3041_MOESM2_ESM.xlsx-Supplementary_Table_5-Supplementary_Table_5_Predicted_target_genes_of_miR-342-5p_by_five_different_prediction_tools
Caption: Supplementary material 2 (XLSX 447 kb)

Genes (50): STK4 USP22 CBL ZC3HC1 IGF1 E2F2 CLASP2 RNF8 PIM3 SEPTIN11 SEPTIN7 CHAF1A CREBBP CDC25A GSPT2 CREBL2 NSL1 KIF11 FADD RAB11FIP3 STAT3 CCDC6 FZD6 RXRA FGF23 SMAD2 PIK3R5 NPAT IKBKB MAPK12 CDK6 HDAC2 SEPTIN6 BLCAP DVL1 CIT PKHD1 WNT4 CCND1 CDKN1A RBM38 TENT4B CLASP1 ID1 CYLD ANAPC4 EVI5 LAMB3 INCENP FOXN3
Column: 18_2019_3041_MOESM2_ESM.xlsx-Supplementary_Table_6-Supplementary_Table_6_Kaplan_Meier_event-free_survival_curve_in_NB_tumours_based_on_high_above_median_or_low_below_median_mRNA_expression
Caption: Supplementary material 2 (XLSX 447 kb)

Genes (52): SUFU GNG12 FGFR1 MAX MAPT APC2 MAP3K3 STAT3 DUSP3 PRKCA MAP3K14 CASP9 RALGDS FGF11 MAPK12 KIT KLK3 BCL2 JUP LEF1 LAMC3 PAX8 MKNK2 AKT2 MAPK8IP3 PRKX GRB2 BCL2L1 RARA PRKCG RAC2 SPI1 RXRA MAP4K1 CCND1 PTPN7 FAS NFKB2 WNT5A STK4 MAPK8IP2 CSF1R STAT5B CACNA1C ARAF PDGFB CACNB3 COL4A4 RELB ID1 TCF7 NR4A1
Column: 18_2019_3041_MOESM2_ESM.xlsx-Supplementary_Table_7-Supplementary_Table_7_Kaplan_Meier_event-free_survival_curve_in_NB_tumours_based_on_high_above_median_or_low_below_median_mRNA_expression
Caption: Supplementary material 2 (XLSX 447 kb)

Paper: PMC6502783
